Paper: PMC4775465
Source: Rummagene, which extracts columns of genes from supplementary tables. Genes are given as human symbols even where the study used another organism, and not in the table's order.

Column: v1.xml-Table_2-Gene
Genes (12): LOXHD1, GPC4, RAB7A, CDH2, COL8A2, TCF4, SLC4A11, CD200, ATP1A1, AGBL1, ZEB1, AQP1

Column: v1.xml-Table_3-Target_Protein
Genes (9): COL8A2, SLC4A11, ATP1A1, CDH2, CD200, AQP1, GPC4, ZEB1, TCF4

Column: v1.xml-Table_5-Gene_Symbol
Genes (82): CRB2, SMOC1, CA14, MED12L, EPHB1, GDF5, DCC, CLDN10, OGDHL, RBP1, PLEKHH1, CA9, PNMA8A, PLCH1, SORCS3, FAM181B, CYP1A2, CDK14, AJAP1, STC2, SPTB, LRRN1, NPNT, FRMD3, PLCE1, SHC4, GLIS3, RNF182, GBGT1, SNX30, NELL2, MLLT3, ENPP4, CA3, FGF9, CYFIP2, NECTIN3, SCAMP5, SCAI, SPOCK2, MAPK4, LIX1, B9D1, MRAP2, COL4A6, HYKK, CDH2, WNT8B, PPARGC1B, PIP5K1B, ALDH1A2, KISS1, GNG4, SALL2, GAL3ST3, C2orf72, OR51E2, GRIP1, RGS9, SNCA, MGAT3, CCDC8, SOWAHA, ITPR1, SYT13, TMEM130, CCDC144A, C1QL1, SEMA6D, ADORA1, SLC9A7, XAGE2, GLIS1, RGS4, DMKN, CHGB, TMEM160, FRMPD1, TAC3, KIF26B, POU6F2, NRXN3
